Paper: PMC4652995
Source: Rummagene, which extracts columns of genes from supplementary tables. Genes are given as human symbols even where the study used another organism, and not in the table's order.

Column: oncotarget-06-20160-s002.xlsx-UP_in_PDX-Supplemental_table_1_part_II_Genes_up-regulated_in_PDX
Caption: whereas 749 probe sets detected the downregulation of approximately 744 genes in PDX tumors (**Supplemental Table 1**)
Genes (69): ACTG2, ADAMTS2, ARHGEF39, ARL2BP, BRCA1, BTBD9, C3orf52, CDC25A, CDC45, CDK12, COX6A1, CTPS1, CXCL14, CYP4F8, DDX23, DDX39A, DDX3X, DHFR, EZH2, FAM120C, FBXW12, FGF10, G3BP2, GDAP1L1, GINS4, GPD2, KCTD2, KMT5A, MAF, MAZ, MCM6, MCM7, MMP13, MRTFA, NELFCD, NFIX, NUP205, NUP85, PBK, PDE12, PHOSPHO1, PPA2, PPIA, PRIM2, PSG11, PSMD2, RCC1L, RPP14, RPS15, SAE1, SCN1B, SEC31B, SIGMAR1, SLC6A6, SP4, ST8SIA2, TIA1, TMPO, TNIP3, TPPP3, TRAIP, TUBB6, UHRF1, UNG, UQCC6, USP37, XRCC3, YWHAE, ZNF207

Column: oncotarget-06-20160.nxml--Gene
Caption: human SNP 6.0 arrays to determine DNA CNA across the entire human genome in 4**2**  Comparison of representative amplified and deleted cancer genes between 286 HCC patient samples reported by Wang et al. (16) and our 42 HCC PDX modelsPBX1PRCCARNTBCL9MTDHCOX6CABL2METCCND1FGF19AFF1RAP1GDS1WRNPCM1WHSC1L1RB1BRCA2CDKN2ACDH1CDKN2BTSC2SMAD4APCSTK11WT1MLH1TNFAIP3PTENCDKN2CARID1ATNFRSF14
Genes (31): ABL2, AFF1, APC, ARID1A, ARNT, BCL9, BRCA2, CCND1, CDH1, CDKN2A, CDKN2B, CDKN2C, COX6C, FGF19, MET, MLH1, MTDH, NSD3, PBX1, PCM1, PRCC, PTEN, RAP1GDS1, RB1, SMAD4, STK11, TNFAIP3, TNFRSF14, TSC2, WRN, WT1

Column: oncotarget-06-20160-s003.xlsx-DOWN_in_PDX-Unnamed_1
Caption: whereas 749 probe sets detected the downregulation of approximately 744 genes in PDX tumors (**Supplemental Table 1**)
Genes (422): ABI3, ACTA2, ACTG2, ACVRL1, ADA2, ADAMDEC1, ADAMTS4, ADAMTS5, ADAP2, ADCY7, ADGRA2, ADGRF5, ADGRL4, ADORA3, AIF1, ALOX5AP, ANGPT2, ANKRD22, ANOS1, ANXA1, APLNR, APOLD1, AQP1, ARHGAP25, ARHGAP30, ARHGAP9, ARHGDIB, ARHGEF10, ARL11, ASPN, ATP8B4, AXL, BASP1, BCL2A1, BCL6B, BIN2, BTK, C11orf96, C16orf54, C1QA, C1QB, C1QC, C1orf162, C1orf54, C3AR1, C3orf70, C9, CALCRL, CALHM2, CALHM6, CARD8, CCDC102B, CCL18, CCL2, CCL3, CCL5, CCL8, CCND2, CCR2, CCR5, CD14, CD163, CD180, CD1C, CD1E, CD2, CD200, CD209, CD248, CD27, CD28, CD300A, CD300LF, CD33, CD34, CD3D, CD48, CD52, CD53, CD6, CD72, CD74, CD80, CD83, CD84, CD86, CD93, CD96, CDH13, CDH5, CELF2, CETP, CFD, CIRSR, CLEC10A, CLEC14A, CLEC3B, CLEC4A, CLEC7A, CMKLR1, CNN1, COL12A1, COL14A1, COL15A1, COL1A1, COL1A2, COL3A1, COL4A1, COL4A2, COL5A1, COL6A1, COL6A3, CORO1A, COTL1, COX7A1, CSF1R, CSF2RA, CSF2RB, CX3CR1, CXCL11, CXCL9, CXCR4, CXCR6, CYBB, CYSLTR1, CYTH4, CYYR1, DAPP1, DIPK2B, DNASE1L3, DOCK10, DOCK2, DOCK8, DOK2, DOK5, DSE, EBI3, ECSCR, EDNRA, EFNB2, EGR2, EGR3, EMCN, EMP1, ENTPD1, EPHA3, ERG, ESAM, ESM1, EVI2A, EVI2B, F13A1, FAM107A, FAM78A, FBN1, FCGR1A, FCGR2A, FCGR2B, FCGR3A, FGD5, FGL2, FLI1, FLT1, FOLR2, FPR1, FPR3, FRZB, FSTL1, FXYD5, FYB1, GADD45B, GAL3ST4, GAS7, GASK1B, GBP5, GGTA1, GIMAP1, GIMAP4, GIMAP6, GIMAP7, GIMAP8, GJA1, GJA4, GJA5, GMFG, GNG11, GNG2, GPNMB, GPR183, GPR34, GPR4, GPR65, GYPC, GZMH, HACD4, HAVCR2, HBB, HCK, HCLS1, HCST, HEPH, HEYL, HK3, HLA-A, HLA-DMA, HLA-DMB, HLA-DOA, HLA-DPA1, HLA-DPB1, HLA-DQA1, HLA-DRA, HLA-DRB1, HLA-E, HOPX, HP, HPR, HS3ST1, HSPG2, IGFBP7, IGSF6, IKZF1, IL10RA, IL16, IL18BP, IL23A, IL2RB, IL3RA, IL7R, INPP4B, INPP5D, IPCEF1, IQGAP1, ITGA4, ITGA9, ITGAM, ITGAX, ITGB2, ITPKB, JAK3, JAM2, JAM3, KCNJ2, KCNQ1, KCTD12, KDR, KIF26A, KLHL6, KLRB1, KLRF1, LAIR1, LAPTM5, LAYN, LBH, LCP2, LDB2, LGMN, LHFPL6, LILRA2, LILRA6, LILRB2, LILRB4, LILRB5, LMO2, LOXL2, LPXN, LRRC32, LSP1, LST1, LTB, LXN, LY86, MAP3K7CL, MARCHF1, MCAM, MEF2C, MGP, MILR1, MMP9, MMRN1, MMRN2, MNDA, MPEG1, MRC2, MS4A4A, MS4A6A, MS4A7, MSR1, MT1H, MYCT1, MYH11, MYO10, MYO1F, NAV1, NCF4, NCKAP1L, NID2, NLRC5, NOTCH3, NOTCH4, NRP2, OLFML2A, OLFML2B, P2RY13, PARVG, PCDH12, PCDH18, PDCD1LG2, PDGFD, PECAM1, PIK3IP1, PIK3R5, PILRA, PLAGL1, PLAT, PLAU, PLCL1, PLEK, PLEKHO1, PLEKHO2, PLPP3, PLSCR1, PLVAP, PLXDC1, PODXL, POSTN, PRDM1, PRKCB, PRKCH, PTAFR, PTPN6, PTPRC, PTPRE, PTPRO, PXDN, RAB33A, RAC2, RASGRP1, RASSF2, RBMS3, RCSD1, RGCC, RGS1, RGS10, RGS18, RGS5, RHOJ, RIPK3, RNASE1, RNASE6, RNF135, ROBO4, RUNX3, SAMSN1, SASH3, SCARF1, SCD5, SCIMP, SECTM1, SERPING1, SH2D3C, SIGLEC1, SIGLEC10, SIGLEC12, SIGLEC7, SIGLEC9, SLA, SLAMF7, SLAMF8, SLC15A3, SLC37A2, SLC8A1, SLC9A9, SOCS3, SOX17, SPARC, SRGN, ST8SIA4, STAB1, STAC3, STC1, STEAP4, STX11, SYNPO2, SYT11, TAGAP, TAGLN, TASL, TBC1D10C, TCF4, TEK, TFEC, THBD, THEMIS, THEMIS2, THY1, TIPE2, TLR7, TLR8, TM6SF1, TMEM204, TNFRSF1B, TNFSF13B, TRAF3IP3, TRD, TREM2, TRIM22, TSHZ3, TSPYL5, TUBA1A, TUBB6, TYROBP, UCP2, UNC5B, VASH1, VAV1, VEGFC, VIM, VSIG4, VWF, WDFY4, WIPF1, ZNF469
